Paper: PMC3224994
Gene lists read by software from the paper's tables and supplementary files (Rummagene). Names were converted to human gene symbols, whatever the organism studied; row order is not kept.

Column: v1.xml-Table_1-Unnamed_12
Genes (10): OTOR, PLAA, PSD3, PHACTR1, RYR3, GPHN, SLC35F2, ACSM1, ANK3, PCDH15
